Paper: PMC7921786
Gene lists read by software from the paper's tables and supplementary files (Rummagene). Names were converted to human gene symbols, whatever the organism studied; row order is not kept.

Column: mmc1.docx-4-Sample_ID
Caption: Supplementary material
Genes (18): BBS9, C12orf57, C2, C3, C4A, C5, C6, C7, C9, CD82, CKLF, NUCLEOLIN, PLAC8, POLR3F, POLR3G, POLR3H, SUPT20H, TBL1XR1
